Paper: PMC12215536
Source: Rummagene, which extracts columns of genes from supplementary tables. Genes are given as human symbols even where the study used another organism, and not in the table's order.

Column: 41598_2025_Article_7852.nxml-Table_6-Unnamed_0
Genes (6): C2, C4A, C7, C3, C6, C5
